Paper: PMC10711513
Source: Rummagene, which extracts columns of genes from supplementary tables. Genes are given as human symbols even where the study used another organism, and not in the table's order.

Column: main.nxml--Gene
Caption: Primers were designed based on the NCBI primer BLAST reference sequences or published literature (**Table 1**)  Primers used in this studyPI3KRAKTMTORAMPKHMGCRCYP7A1PCYT1AGAPDH
Genes (6): AKT1 PCYT1A CYP7A1 MTOR HMGCR GAPDH
